Paper: PMC12101487
Source: Rummagene, which extracts columns of genes from supplementary tables. Genes are given as human symbols even where the study used another organism, and not in the table's order.

Column: sciadv.adt9446_sm.pdf-2-Protein_Name
Genes (23): AATF, ACTR3, ARPC2, CPSF4, CSTF3, EXD2, GAR1, GNL3L, GRWD1, HCFC1, HNRNPL, JMJD1C, MBD3, NIFK, NSUN2, POLDIP3, PRKAR2A, PTMA, RBPJ, RSBN1L, STAT3, TDRD3, UTP3
